Source: Rummagene, which extracts columns of genes from supplementary tables. Genes are given as human symbols even where the study used another organism, and not in the table's order.

Genes (12): CD14 CD19 CD24 CD27 CD38 CD5 CD63 CD81 CD8A IL10 PTPRC TIMD4
Column: 40425_2018_451_MOESM3_ESM.docx-0-Antigen
Caption: immune cells were stained with the fluorochrome-conjugated antibodies used as listed in Additional file **3**  Table S3. Flow cytometry panels for analysis of immune cells. (DOCX 17 kb)

Paper: PMC6288912
